Paper: PMC6631185
Source: Rummagene, which extracts columns of genes from supplementary tables. Genes are given as human symbols even where the study used another organism, and not in the table's order.

Column: pharmaceuticals-12-00050.nxml--Unnamed_0
Caption: protein levels decreased at 48 h and especially at 72 h (Table 3 and **Table 4**)  Gene expression changes found by NanoString PanCancer array and q-RT-PCRGeneCCNA2CCNB1CCND1CCNE2WEE1SFNBRCA1MYC
Genes (8): BRCA1, CCND1, SFN, WEE1, MYC, CCNE2, CCNA2, CCNB1
